Gene lists read by software from the paper's tables and supplementary files (Rummagene). Names were converted to human gene symbols, whatever the organism studied; row order is not kept.

Genes (5): GPX3, GGNBP2, MOB3B, SLC9A8, ATXN3
Column: 12916_2021_Article_1903.nxml--Closest_gene
Caption: Braineac and GTEx. As a result, the pleiotropic risk loci affect the expression of GGNBP**2**  eQTL revealing functional effects of shared risk SNPs in human brain tissueGGNBP2ATXN3SLC9A8DCTN4TEK

Genes (5): DCTN4, GGNBP2, ATXN3, TEK, SLC9A8
Column: 12916_2021_Article_1903.nxml--eQTL
Caption: Braineac and GTEx. As a result, the pleiotropic risk loci affect the expression of GGNBP**2**  eQTL revealing functional effects of shared risk SNPs in human brain tissueGGNBP2ATXN3SLC9A8DCTN4TEK

Paper: PMC7863260
